Paper: PMC11948576
Gene lists read by software from the paper's tables and supplementary files (Rummagene). Names were converted to human gene symbols, whatever the organism studied; row order is not kept.

Column: jciinsight-10-182429-s221.pdf-0-TF
Genes (5): JUN IRF1 BRD4 SOX2 SP1
